Paper: PMC9179316
Gene lists read by software from the paper's tables and supplementary files (Rummagene). Names were converted to human gene symbols, whatever the organism studied; row order is not kept.

Column: animals-12-01437.nxml--Anticodon
Caption: rrnS, 22 transfer RNA genes (tRNAs) and a putative control region (Figure 1 and **Table 3**)  Characteristic features of the mitochondrial genome of B. argusCGAAAGTCACACAGCTTCGAAACACCACAAAACCTAGCATGATGCGTAATGGACTACGGATTAATC
Genes (12): ATM, CGA, FBN2, GAA, GCA, GLS, ITGA2B, MPG, PCYT1A, TBX1, TGM2, TSHZ1
